Paper: PMC12087091
Source: Rummagene, which extracts columns of genes from supplementary tables. Genes are given as human symbols even where the study used another organism, and not in the table's order.

Column: 13046_2025_3400_MOESM3_ESM.xlsx-IP-MS_for_ANXA1-Unnamed_2
Genes (896): ATL3, RRM1, MAP2K1, CTSD, GOT1, RASA1, NAP1L4, CALU, EIF3G, ACTC1, TPI1, FLOT2, TRIM21, PACSIN2, GLRX3, PPP1CA, PDIA6, AIFM1, YWHAQ, ANXA3, HACD3, CDK1, EIF4H, ECH1, KHSRP, MDH1, DSG2, PRPF8, TUBA1A, NDUFS2, UQCRC2, SLC25A24, PRKCSH, VDAC3, ALDH2, PSMA1, ATXN2L, PRMT1, ACTBL2, VPS26A, NUMA1, TES, CTNNB1, BPIFB1, TXNRD1, HGS, PPM1G, SSB, ASNS, PCBP1, LIMA1, PXN, PTBP1, RARS1, CUL4B, ACTG1, RO60, CPNE1, PSMD5, RPL5, COPE, VIM, AKR1A1, ESYT2, SEC24C, PSMD3, TST, CLU, RBM14, RPN1, AARS1, DARS2, NT5E, FLNB, ITGB5, CBR1, NPEPPS, ANXA5, HNRNPU, PRKDC, YWHAG, NSFL1C, DSC3, LMNA, ECI1, HNRNPH2, PSMC5, PSMD6, SEPTIN7, RALY, DCD, H4C14, PRKAR2A, CCT2, PPA1, LMO7, NACA, AK2, DDX17, PRMT5, SEC31A, CAPNS1, EPHA2, HBB, PSME3, EPHX1, PTPA, NNT, DNAJA2, DNM1, PSMD14, IDH3A, SLC25A3, MACF1, SERBP1, CPD, EIF3C, PNPT1, TKT, HSP90B1, XRCC5, CTTN, DDAH1, TJP2, SSRP1, CCT4, SRP54, SNRPA1, IARS1, FKBP5, EEF1B2, AZGP1, IARS2, CSE1L, RRBP1, PABPC1, AHCYL1, FBL, H2BC18, TXNDC5, HBA1, AKR1B1, HK1, PGAM1, MAP1B, SUCLG2, CNOT12, ARHGAP1, DECR1, EHD1, ERGIC1, TMOD3, ANXA4, TRAP1, TRIM28, CLTA, ACTR2, KARS1, LBR, PDIA4, VTN, IQGAP1, LAP3, SMC3, COPB2, SEC16A, SDHA, VCP, TLN1, UBA1, CALB2, LONP1, ACTR3, RPS3A, AMY1C, GAPDH, SARS1, DDX39B, NMT1, HSPA1B, THBS1, PSMA5, OTUB1, SF3A3, TUBA4A, ESYT1, SERPINH1, VDAC2, TPR, PGK1, ARSL, EFHD2, PSMC2, TNC, AP1G1, UGGT1, NIBAN2, IPO7, LRPPRC, EHD4, FUS, PRPF3, ALYREF, CACYBP, MCM3, TOR1AIP1, CAPZA2, ITGB4, PSAT1, LGALS3BP, HNRNPH3, TPM4, RECQL, LAD1, FXR1, TIMM50, TRA2B, CAVIN1, NASP, UACA, NSUN2, HSP90AB1, ANXA1, HSD17B12, TNPO1, DDX3X, GPS1, BLMH, CPT1A, CS, CAST, TPD52L2, SNRPB2, DSC1, NOLC1, CPNE3, RPS6KA3, GNAI2, PHB2, PAK2, RDX, TUFM, CRIP2, ATP6V1A, SLC25A13, PSMA7, COPB1, NUCB1, HSP90AA1, CAT, SSR1, HSPA8, BPIFA1, FLG, GPI, DSG1, PCYOX1, EGFR, BCAP31, PMPCA, GFPT1, SEMA3C, G6PD, NCEH1, TUBB3, PLEC, USP7, YWHAZ, SET, PRDX6, GNB2, UPF1, LPP, PSMD13, SYNCRIP, SEC23A, API5, DHX15, AMPD2, CCT8, MAPRE1, DDX1, EIF3D, CAPZB, ALB, HNRNPF, HRNR, G3BP1, PGAM5, PSMC1, TPM3, DSP, EPB41L2, SRSF6, FKBP4, AP2A1, UQCRC1, JUP, SRSF2, ALDOC, HADHB, SARNP, DNM2, AKAP8L, HNRNPL, HNRNPD, GSS, SF1, ABLIM1, PSMA4, AP2B1, THOP1, TWF1, GCN1, PDHB, PSPC1, FARSB, TALDO1, LMAN1, MSN, PSMD11, NUCLEOLIN, MPST, SERPINB1, HIBADH, DDX47, EZR, FDPS, KPNA3, SYNE1, PSMC4, DEK, MVP, SERPINB12, SND1, AHSA1, FH, SRRT, YWHAE, PABPC4, PUF60, USP14, ARPC1B, FLOT1, RPL7, SUN2, OCIAD1, DDOST, EIF3F, TGM2, COPA, GTF3C5, NUDT5, RTRAF, IPO5, APMAP, TCP1, MTCH2, MYL6, MPRIP, GART, FASN, SQOR, SLC25A11, GSN, TUBB, EIF4G1, KPNB1, PSMD7, PDLIM1, ERP44, AHNAK, NIPSNAP2, HNRNPC, XRN2, PPP2R1A, YARS1, CKAP5, UBAP2L, ADAR, FEN1, POR, SULT1A1, IGF2BP2, RPSA, FLII, CAPRIN1, MCM4, NHERF1, H1-3, EML4, ADSS2, AP2M1, FMR1, DDX6, HDAC2, GPD2, ENO1, PARP1, MYO18A, LACTB2, LETM1, TUBB4B, CYB5R3, HEXB, ITGAV, HSPA4, ALDH7A1, C1QBP, CALR, IMMT, HTRA1, IDH1, HNRNPA3, RPS8, SERPINB3, ANXA11, DIAPH1, PA2G4, SFPQ, MYH9, SERPINA1, ANXA7, ANXA2, AP2A2, LRRC59, PRDX1, CLTC, SH3KBP1, STIP1, EIF2S1, CAD, PFKM, HNRNPA0, ARHGDIA, LARS1, EIF4G2, S100A9, FDXR, HARS1, CEP170, GDI2, PSMD4, ACTN1, CD63, TFRC, RCN1, PPP2R2A, GALNT2, OLA1, TCEA1, YWHAB, CUL3, FARP1, ILF2, TXLNA, MAT2A, PHKB, AKR1C1, PSMA3, HSPA9, HDGF, ITGA2, GARS1, EIF2S3, ALCAM, APEH, BSG, CNDP2, CSNK2A1, ESD, TWF2, HNRNPH1, DLST, CALD1, PSME1, XPO5, SRSF9, ERLIN2, CRYZ, EEF2, LMNB1, ATP5F1A, FARSA, IKBIP, PKM, LMNB2, PDCD6IP, PAICS, DARS1, ERICH5, ALDH3A2, PDXK, DNM1L, DBN1, YES1, CCT3, KIF5B, HM13, IMPDH2, RPS4X, ACY1, HNRNPDL, ATP1A1, ACTR1A, EMD, SPR, AHNAK2, CHMP4B, PSME2, IDE, RCN2, TPP2, TGM1, CORO1C, ATAD3A, FUBP3, CAND2, ACLY, FKBP3, LTA4H, TAF15, XRCC6, MDH2, SNRNP200, SYPL1, ABCE1, DCTN1, RNH1, PITPNB, RPL4, SEPTIN11, TARDBP, RTCB, ZNF638, RBBP7, H1-2, LASP1, PSMD12, CNN2, RAD23B, PML, MTDH, FUBP1, PCNA, LAMP1, PDLIM7, DCTN2, SART1, GOT2, DYNC1H1, AP3B1, SPATS2L, LRRFIP1, TECR, SHMT2, EPRS1, IGLL5, SUMF2, TUBB6, CCT5, RANBP2, DST, ETFA, HNRNPA1, GET3, FASTKD4, HSPA5, FRYL, LDHA, IGF2BP3, IDH2, ACADVL, RNPEP, EIF3I, GSTO1, PCK2, LGALS3, SERPINA3, HP, SERPINC1, VAPA, C3, VAT1, MARS1, GANAB, IPO4, XPNPEP3, FAM120A, PHB1, CD2AP, PRKCA, RANBP1, GMPS, MYG1, CARS1, SRSF1, ALDH9A1, USP5, FHL3, PNP, HCFC1, ACO2, SPTAN1, NAP1L1, RPLP0, BLVRA, EIF4A1, PGLS, CLIC4, DDX5, SF3A1, RUVBL2, PDIA3, ACAA2, CCT7, HNRNPM, EIF4A3, STOM, RTN4, TPM2, ERP29, ABLIM3, VASP, ITGB1, PRSS23, PYGB, ACSL3, TIAL1, BUB3, MYOF, ATP5F1C, VDAC1, SAE1, CRTAP, KPNA2, ACAT2, ETF1, LTF, PSMA6, TGM3, NDUFS1, MAPK1, GSDMA, TRA2A, EIF4B, PFKP, ATP2A2, GBA1, TRIM25, QARS1, RBBP4, DDB1, HNRNPUL1, TMEM43, TBCD, PPIA, ALDH1A1, DPYSL2, HSDL2, EEF1A1, SEPTIN2, WARS1, DLD, PGM1, RBMS2, EIF3M, RPL10A, DAPK3, YBX1, PRPS1, ARPC2, GSPT1, TARS1, EIF5, SORD, ABHD12, CDC37, CTNNA1, SFXN1, EIF2S2, ALDH1A3, HNRNPK, HNRNPA2B1, SBSN, STAU1, MATR3, PHGDH, CDSN, MARCKS, WDR82, TNS3, EEF1G, ACTL6A, PRPF19, YBX3, EIF3L, ERO1A, RPS3, SRSF7, CGNL1, MYO1C, GAA, CAPZA1, GTF2I, PPA2, HYOU1, DDX21, KHDRBS1, KTN1, PRPF6, EIF3E, NOMO2, MCMBP, HSPB1, SFN, H2AC19, YLPM1, CNOT1, ITGA6, CANX, MCM2, HMGB1, SF3B1, CKAP4, EIF3H, YWHAH, PSMD1, CYRIB, ALDOA, PSMD2, NUP93, ACAT1, AKAP8, P4HB, BAG3, NUDC, FLNA, BOP1, HNRNPAB, U2AF2, CTNND1, CAPN2, PON2, NUP210, CLIC1, PYCR1, ETFB, ALDH18A1, NPM1, TMPO, CAB39, DPP3, CSDE1, HDLBP, PTBP2, NAMPT, PDCD11, PPP2CA, TTLL12, HMGB2, MAP4, ZG16B, PSMC6, AKR1C3, ACTN4, DNAJC7, MCM7, TXNL1, DNAJB1, RPS2, SFXN3, COPG1, RAN, ARG1, WDR1, ZYX, EIF3A, CD44, STRAP, SNX2, ELAVL1, EWSR1, RUVBL1, CTPS1, ST13, NAPRT, ACTN2, MCM5, FSCN1, DNAJA1, SRP68, APEX1, CAPN1, PGM2, AKR1B10, EEA1, TJP1, CYFIP1, PSMD8, EIF3B, SPTBN1, GDI1, PIGR, AHCY, GALK1, XPO1, GLUD1, TPM1, TUBA1C, SUPT16H, MYH10, PTGES2, CCAR2, HSPH1, CUL2, SF3B2, UGDH, HNRNPUL2, HADHA, CCT6A, ARCN1, VCL, PGD, CAP1, CAND1, ECHS1, MYO6, NONO, ASPH, DRG1, VPS35, SURF4, MCM6, ANP32A, PFAS, SNRPB, TGFBI, IST1, PSMC3, ITGA3, RPN2, MYO1B, GNA13, SMARCA5, DHX9, BAG6, CNN3, ATIC, HNRNPR, TADA2B, SVIL, MTHFD1, NARS1, LMAN2, TOMM40, PPP1R12A, ILF3, UBQLN1, COL18A1, KDM3B, RPS27A, PLIN3, CLIP1, SF3B3, ATP1B1, THRAP3, SEPTIN9, RACK1, BZW1, SLC25A6, CD109, HSD17B4, HSPD1, VARS1, NAE1, PFKL, IPO9, SLC25A5, RANGAP1, ANP32B, EEF1D, GNS, DBNL, SMC1A, TFG, S100A7, PLS3, GSR, TF, PCBP2, RBMX, FLNC, EFTUD2, SERPINB6, ATP5F1B

Column: 13046_2025_3400_MOESM3_ESM.xlsx-IP-MS_for_GOT1-Unnamed_2
Genes (666): DHX30, LARP1, PCCB, GRWD1, CAMK2G, GUSB, CIAPIN1, SHTN1, DLAT, NIT2, KLC1, DAP3, SHMT1, NLN, LDHAL6B, TNFAIP2, CORO7-PAM16, CSNK2A2, SUCLG1, CPA4, PRKAR1A, AGPS, CSTA, PGM3, NOB1, CDH2, GAPVD1, GOT1, CCAR1, RBM39, CASP14, PPME1, SEC63, ARRDC1, PGP, SEC23IP, NCKAP1, SUCLA2, GNA11, PARVA, A2M, MPO, RPL13, CTNNBL1, BROX, SNTB1, HUWE1, GGH, PACS1, PPP5C, OGT, STAT1, WDR12, NAPA, HLA-C, ACBD3, ACO1, ARFIP1, COPS3, SRP72, NOP58, SCAMP3, WBP11, GTPBP4, HSPA4L, UGP2, ADAM9, MBNL1, AFP, HEXIM1, SEPHS1, ASAH1, PPT1, PDS5A, INF2, EPHB2, PDHA1, PDXDC1, HDHD5, MKI67, PDAP1, PRDX4, NUP85, S100A8, PARD3, EIF2B3, CPSF7, UBA3, AAAS, TBCE, ANP32E, ARFGAP2, ACACA, CTSZ, ARHGEF2, PMPCB, QKI, CYB5R1, NANS, CADM1, FAM168A, MRPL37, ACIN1, MTHFD1L, PURA, SMC4, PTCD3, TOMM70, TGFB2, DNPEP, ZNF207, STT3A, NIPSNAP1, EHD2, CHCHD3, PRKAA1, GALM, SAFB, SRC, NUP153, HAT1, BCLAF1, ME1, FAH, FHL1, NUP35, NCLN, UTRN, CIT, PRRC2C, GNAQ, ATP6V1B2, NEBL, ATXN10, DNMT1, BPIFB2, SPG21, SEL1L, PALLD, DENR, MRE11, GOLM1, PRPSAP1, TOR1AIP2, AP3M1, LUC7L2, NT5DC3, GIPC1, TCERG1L, SVIL, LAMB1, ACADS, MAPK14, PPP6R3, MRPS22, MYH14, CLUH, GCLC, ALAD, SEC61A1, GLB1, PYGL, CORO1B, CNOT3, SDHB, POLR2B, SCARB2, RFC2, ERBIN, PTPN1, CNP, UBXN1, LRBA, HEATR1, PAWR, ECHDC1, SRM, USP5, STXBP2, NRP1, MRPS7, SNX6, ABCF2-H2BK1, CDC5L, CTSV, PPP1R13L, IDH3B, TMEM214, NPLOC4, UFL1, ACOT9, ERC1, OXSR1, DDX19A, ADK, RFC3, CSTF1, SPECC1L, PICALM, MLEC, YTHDF3, NUP133, FIP1L1, CUL1, NUP205, FKBP8, SEC13, HSD17B11, TP53BP1, RPRD1B, GFUS, COPS5, UROD, HMGCS1, CYC1, MOV10, RBM25, YARS2, DPP7, PDCD4, NCAPD2, ALG2, TMEM33, EIF6, SERPINB2, SUGT1, PCCA, SLC3A2, SLC25A10, TOP1, MYEF2, PSAP, RFC5, ARHGAP18, ACADM, MTREX, POLR1C, SMS, NHLRC2, SART3, FKBP9, EPS15L1, DNAJC8, CCDC47, UFD1, LRRC47, PPAT, CAV1, PRRC1, MRPS27, FMNL2, RPL12, CA2, PRKAG1, DAZAP1, RAB3GAP2, BPIFB4, STAT3, FAF2, RAE1, PKP4, SNRPA, BIN1, RABL6, RELA, BAIAP2L1, CFL1, RRM2B, PAFAH1B2, GOLPH3L, GYS1, MTX1, USP9X, DDX23, NSF, EPS8, UCK2, AGFG1, TUBB2A, ERGIC3, STK3, GRHPR, AFDN, PRPF4, LARP4B, CSNK1A1, GNAS, CHERP, HEXA, G3BP2, TTN, ENDOD1, ABCC4, ABCD3, CAP2, PITRM1, SGSH, METAP2, FAM50A, TCOF1, HLA-A, PPP1CB, PPP2R5C, RPL6, EIF2B1, ATP2B2, CTBP1, SNX5, CRAT, SCRIB, GYG1, AFG3L2, TOMM34, LHPP, ACOX3, RETSAT, PIGT, TM9SF3, ARMC6, ABCF1, XPOT, PPP6C, PAFAH1B3, NUP98, PLIN2, RPL14, MAT2B, ATP6V0D1, GFM1, CPSF6, SNTB2, GLS, UBTF, ACOT7, GATAD2B, NNMT, TSLIG3A, LGMN, SEPTIN10, UBR4, SH3GLB2, TCERG1, CLINT1, TIGAR, BIRC6, CCDC6, STX4, PRKACA, CRNKL1, MRPS2, SMAD3, SMC2, AIMP1, ADRM1, FKBP10, TBCB, OGDH, ZFR, AACS, EIF3J, LRRFIP2, ALDH16A1, COLGALT1, FGG, PSPH, SNW1, PDCD10, COPS4, NIBAN1, PDLIM5, POTEE, NES, MSH6, GTF3C4, EPS8L2, MYO5A, CRKL, GLOD4, LCLAT1, SLC25A1, CPSF1, SLU7, RPS13, TPM1, DIS3, RDH11, TRAM1, ME3, NUP160, PUS1, IQGAP3, UBA2, LAMP2, RSU1, BPNT2, PSMB7, AGK, OSBPL8, EIF5B, BCAS2, NUCKS1, ADD1, HKDC1, ACADSB, ACOX1, NUP155, XPNPEP1, DDX42, POLD1, PUM1, ABR, PSIP1, COASY, RPL8, NOP2, SLK, STIM1, RAB3GAP1, TSFM, PAPSS2, WASHC4, NAA10, NRK, FKBP15, SLC1A5, MCCC2, SNX9, VTA1, LGALS8, DYNC1LI2, WNK1, SAMHD1, ANPEP, NUCB2, NELFA, PSMD9, TMOD2, SLC25A22, SDSL, BCCIP, SAMM50, MTA2, NAT10, GBF1, NOP56, AP1M1, VPS4B, FLG2, ZC3H15, P4HA1, TNPO3, MRPL39, MTCH1, ENAH, MSH2, RPA1, PEPD, ADSL, CLNS1A, ECPAS, A2ML1, RBM47, ZC3H14, LANCL1, GLG1, UMPS, ADAM10, DHCR7, RBM12, CD151, PDE12, ORM1, SRRM2, DNAJC9, CPOX, RANBP3, SERPINB7, GCLM, RPL3, CD276, ILK, TSNAX, VPS4A, GNB1, BZW2, PPL, TRIP13, PLOD3, CPSF3, GNAI3, ABCB1, EEF1A2, WASF2, NT5C2, SMARCC2, TMX1, RAD50, TOP2A, PYCR2, MYADM, UBASH3B, MRTO4, EIF4E, FDFT1, PELP1, SNX1, IFI16, SCFD1, USP15, TUBG1, RBM14-RBM4, KPNA6, PLEKHA5, DDX46, SMU1, DST, ABCC1, EMC1, ACSL4, GBE1, SF3B4, PMM2, NDUFA10, RCC2, GORASP2, SPTLC1, CHD4, OPA1, CDH6, RALYL, TRNT1, ALOX12B, NCBP1, ADH5, GIGYF2, ENO2, ABHD11, SCRN1, STAT6, NUP107, PUS7, SRPRB, DPP4, SERPINB13, KIFBP, AARS2, SH3GL1, RBM4B, RCC1, RPA2, TCF20, PAFAH1B1, IVD, MCU, USP10, NDUFV1, NOC4L, SEPTIN8, KHDRBS3, CHMP1B, KBTBD3, KDM1A, TRIP10, SMARCA4, CSTF2, AFAP1, RBBP5, SCCPDH, SLC2A1, RBPMS, EMC2, SBDS, TM9SF2, GSN, HPRT1, IRF2BP2, SNX27, EPB41L1, ECI2, USP39, STT3B, SCD, MRPL4, ATP6V1C1, SERPINA12, CAST, SELENBP1, EIF2A, NCSTN, STOML2, PACSIN3, TMEM245, TCAF1, TSLIG3B, UBXN4, MAVS, AP1B1, LYZ, LSS, PNPO, DPM1, FGB, AIMP2, SDCBP, POFUT1, TPP1, PARP4, CLMN, GALE, ANO6, NDUFS3, TIMM44, DDAH2, ATP6V1E1, CCN1, NUDT21, UCHL5, USO1, PTBP3, NUFIP2, RRP8, MELTF, SPATA20, MYO3B, TRIP6, PPP1R7, UTP14A, CFB, H3C1, CERS2, MYO1E, ARL6IP5, TKFC, SF3A2, MISP, ATP6V0A1, POLDIP2, MUC7, CDC42BPB, ATP13A1, MFGE8, KIF2A, PKP2, CYP51A1, PDS5B, CAVIN2, NAA15, NELFB, PTPN11, PABPN1, COPS2, CDV3, DYNC1I2, PI4K2A, P4HA2, CPPED1, HADH, PREP, CPM, SCAMP2, CTSB, LNPEP, VAPB, STK24, SKIC8, HDAC1
